Source: Rummagene, which extracts columns of genes from supplementary tables. Genes are given as human symbols even where the study used another organism, and not in the table's order.

Genes (7): B2M, GAPDH, IKZF3, IL10, IL2RA, MYC, UBC
Column: ji1901283.nxml--Gene_Name
Caption: was performed using SensiFAST SYBR Green PCR Master Mix (Bioline) with 10 μM primers (**Table I**)  qPCR primer sequences used in this studyUBCGAPDHB2MIL10IKZF3IL2RAMYC

Paper: PMC7231851
